Source: Rummagene, which extracts columns of genes from supplementary tables. Genes are given as human symbols even where the study used another organism, and not in the table's order.

Genes (220): PCBP2, IQCN, BANF1, FAM170A, TSN, AP2A1, PFKFB3, NAP1L4, ACOT13, H3-7, SPATA31H1, CFAP57, KRT1, PGAM2, AKAP4, OAZ3, SPMIP6, CABYR, DLST, YWHAZ, LDHAL6B, PSMD12, TMCO2, PFKP, LAP3, PIP, ARL1, SLPI, PFKM, NAT1, H2BC17, ODF2, YTHDC2, TSSK4, PCBP1, PSMA2, CCIN, PCYT2, WDR77, AP1B1, B2M, EEF1G, PRDM2, PM20D2, SPA17, HADHA, ROPN1, H2BC1, H2AC11, DNAH3, RSPH6A, HERC5, ATP1A4, TXNDC2, SEMG2, FABP5, ODF1, MYH9, ACRBP, GAPDH, RSPH1, TCP1, TSSK2, FSIP2, ARPC1B, CIMIP2C, PLA2G2A, LRRC37B, RPS20, SPATA6, SPINK2, NUP205, PPP6C, KRT9, SYCP1, TEKT3, HSP90B1, DAZAP1, DPY19L2, TEKT5, SPANXB1, ERLIN1, NBEA, IPO4, HM13, NTRK1, LELP1, SPACA9, H2BC12, LANCL1, ZPBP, PGK2, EEF1A1, HSP90AA1, H3-3A, GRM4, SUN5, GOT2, PSMB3, CUL3, TUBA3C, NBN, EDDM3B, MDK, PTGES3, SPMIP8, VDAC1, LRRC71, PGC, AKAP3, SCCPDH, DRC10, PSMA7, GLUL, NT5C1B, PRDX1, DNAH10, UBB, CLMN, ALDOA, HSPA8, LRRC74A, PLIN3, BIRC6, RUVBL1, LTF, ANXA6, CCDC39, MTTP, ERLIN2, DRC2, PNPT1, MUSK, ACAD11, DECR1, LRTM3, FAM209B, ARHGDIA, RUVBL2, DLAT, CFAP46, UQCRB, PPP1CC, DEFB129, ANKMY1, KIF21A, EML1, RAN, CFAP43, CALR, H1-7, PDHA1, RPL14, NUP188, S100A11, SPATA18, VPS13D, ACSL1, CFAP52, VDAC3, GARIN3, CFAP65, OLA1, CFAP410, TUBB4B, PDHA2, RCN2, RPS9, ENO1, CCDC188, GPX4, TEX11, SEMG1, TRAPPC12, CCT8, CAND1, RPL3, HBB, PRKAR1A, TSGA10, DYNLL1, ENKUR, CIMAP1A, CSNK1G1, SDHA, CCSER2, CAMP, MYH10, KSR1, EDDM3A, ATP5F1A, DOCK9, NUP210L, TMEM89, CA2, LRRCC1, SLC25A12, CLU, GAPDHS, CCT2, EEF2, GSTP1, ROPN1B, PRKAR2A, MYO9B, FAHD2B, DKKL1, DNAH17, VDAC2, SFTPB, GSTM3, SPANXD, ATP5IF1, FN1, CFL1, LDHC, PKM, HSPA2, EIF3L, UBE2N
Column: mmc1.xlsx-Sheet1-Supplemental_Table_1_Protein_lysine_lactylation_sites_identified_by_proteomic_analysis_in_human_sperm_proteins

Genes (1025): PNKD, MT-CO2, CPT2, GSK3B, ETFA, TEKT1, ELOB, AP4E1, VAMP7, EEF1A1, UQCRC2, ABCD3, BDH1, GAMT, PANK4, HDAC6, TES, COPB2, QDPR, IVD, SAXO4, PDIA4, GSTO2, MICOS13, SCFD2, COIL, VAPA, CBR1, HACE1, CSE1L, LRBA, NOX1, ASAP3, THSD4, MYO5A, ABCB6, CD9, IFT88, BIN2, NAA16, IFT56, GBP1, ANXA2, PPM1B, SOS1, PAFAH1B1, UBE2Z, ISCU, PENK, RBM14, JAK1, SCPEP1, ATG2B, GREB1, SPAG9, NDRG2, TLN1, OVCA2, HINT3, PRG2, CDC42BPB, CARM1, VAC14, AP2A1, MYO5C, CPTP, ODAD3, CNDP2, NUP88, WDR5, FBXW10B, HBB, PRPS2, MON2, HAGH, MCAT, C1orf56, LFNG, IQCF3, GGH, CSNK2B, AIP, TSSK6, MYDGF, SEMA3A, SDHA, OVCH2, EDDM3B, FABP5, EXOC8, CAND1, MMP2, PYGL, FBXW5, DNAI1, GSTCD, UTRN, POC1A, LRRC1, H1-7, NUP35, MROH8, KLK11, RELCH, VPS54, RPN1, DTWD2, DHX32, DNPH1, IPO13, RSPH9, FSIP2, PSMD3, SYNM, PDIA3, KIF2C, NTMT1, DLEC1, CYCS, DCAF7, CHERP, MPV17, NUP54, RFK, HID1, ADK, DCAF1, TXNL1, CLIC3, PPIL3, PDPR, CYRIA, MTAP, SVIL, HGD, ACOT8, CUL1, MYO1C, AIFM1, NTRK1, WDR19, AKAP3, ARF5, UBA5, BLMH, RCC1, NEURL1, UBA1, GNS, ARFGEF2, ACSL1, NPC2, RHOA, PGAM5, EXOC2, EIF3H, APH1B, PPIF, TCAF1, GLTP, CPT1A, TRAPPC14, PCBP2, NME7, VDAC3, NRDC, COPG1, PDZD8, TKT, DDX46, ERI3, OPTN, TRA2B, NEK9, SYNC, DDX4, GNPAT, NAA50, METRN, OPLAH, DDX6, PRDX5, HSDL2, WDR47, DNAI4, CCN6, MTX2, SF3B1, NEDD1, ARPC3, STAT2, VDAC1, UBE2N, AAK1, VPS35, DPCD, MMS19, ACTN4, ZFPL1, UNK, MOGS, IDH3B, TMED7, TPPP2, COMT, RAB4A, PTPA, IGBP1, ANXA7, ISOC2, IFT27, SPAG1, GSTM1, GIT2, RBM47, FNTB, PHGDH, CUL4A, CST8, LMAN1, NUP98, ALMS1, FNDC8, HBD, FSTL1, FCSK, NDRG3, SPATA19, UBAC2, CBX5, IPO4, GPX1, NUP93, GCDH, ALDOA, EIF3L, SUN5, PGP, ACSL6, AGRN, SMCR8, ACTB, COX7C, STN1, TWF1, ATE1, GANAB, ARAF, SPEM1, IFT80, NUDT5, PRDM2, AAAS, DHRS1, EIF3K, UBXN7, MROH1, CAMP, SRPK1, PSME2, FUT8, AGL, ACOX3, SEC13, OAZ2, LTN1, CLMN, BTD, PA2G4, COXFA4L3, DHX29, PCSK5, IQCF6, IQUB, GSTT1, MSMB, MCTS1, ASAH1, TEX47, ASPG, MCM6, MYO9B, DCTN3, CASP6, GET4, UBR3, FLNB, SYK, DRC10, IMPA1, NME1, FAS, ZPBP2, DDX3X, ZNRD2, ACTL9, EEFSEC, ATP5PO, UBA3, RPL14, ECI2, CCNY, SMOC1, ALG11, TTC16, CD2AP, ACOT7, BSCL2, BACH1, KIF5B, HNRNPL, CSDE1, TEKT2, PUDP, PAOX, ALG12, AIMP1, GRHPR, NUMA1, MYG1, CALR, MADD, PCBP3, RAB2A, OPA1, DGUOK, CEP70, PPM1E, TIMP3, TKTL1, LIFR, EIF3D, NPTX1, ARL1, WDR59, TTPAL, BAG5, IP6K1, OLFM4, AP3B1, PARP1, EFL1, SEMG1, PCID2, SMOC2, ACRBP, CD59, RAB6A, HPRT1, SDHB, UCHL3, DKKL1, PRPS1, PAN3, PDILT, FSCN1, LIPG, BLVRB, MMEL1, PSMD2, MROH7, BSPH1, SESN3, ATG4A, RAB3B, SLPI, OLFM2, COASY, SNX6, WDR1, UBE4A, LCN15, AGK, ATG4B, PRG4, GSTZ1, BIRC6, FBXO2, ELP3, ECPAS, LDHB, USP9X, MFAP4, ELP2, DNAL4, THOP1, EEF1G, TEX11, WDR26, TUFM, TRIP12, RO60, SPSB3, GFPT1, LACTB, FKBP4, SLC44A5, PRDX1, BPNT1, RRAGC, EPS15, ESYT2, TLE1, DPEP3, KLK2, DDI1, EEF2, PSMD6, KIF9, DNM2, MIOS, IFT74, PAM16, EXOC1, PEBP4, BEX3, ARRB1, COPS4, OS9, FCGBP, COPE, DMXL1, ALDOC, LCP1, IDUA, PRKN, ACAT1, HERC4, DPYS, FHL1, FBXO22, FGL1, PSMG1, ACAA1, APEH, CLIC1, FBXW9, TOR1A, HACL1, DYDC1, TOMM34, HMGB3, TIMP2, GMPR, UQCRB, GDPD1, CABYR, SAMM50, SAXO3, TELO2, ABCA4, MUC6, GSTM3, SETD3, PSME4, ACSL3, STK39, AP1S1, CAP1, DPEP1, LYZL2, CATIP, MTX1, WDR77, MYADM, SEMG2, RHOC, VPS4B, SPEM3, DCP1B, LELP1, RAE1, CD46, OGA, CISD1, TBK1, HYOU1, SNX8, COX20, SKIC2, MYH10, TCP11, TKFC, PABPC1, ENKUR, KLC3, AFG2A, PTGR1, DOCK5, TIMM44, ADGB, XPO1, PIAS2, LYZL6, TSTD1, IPO11, EIF3E, ARF4, XPO5, REEP6, ARCN1, VPS39, PPP1R3A, FDPS, ACE, ADH5, TECR, MYO6, RUFY1, PPP4C, ELP1, CNOT2, ABCD2, SKIC8, RBM5, MALT1, DPP7, ARSA, RMDN3, CD55, DPP4, ARF1, VPS29, LSS, PRTN3, PPP4R1, PI15, MLF1, PRKDC, TGM4, ENPP1, COG4, SCFD1, RGS11, CHCHD4, ACAD8, COPA, CCZ1B, PLAT, PPM1A, SSBP1, BANF2, DCXR, SAR1B, HIGD2A, OAZ3, CCN1, DNPEP, MNDA, DNAI2, HERC5, TEX30, TKTL2, DAAM1, TSSK2, HMGB4, LYZL4, ZPBP, ANXA3, GLB1L, ANXA5, WDR62, TIMP1, WFDC8, AP1G1, SMAD1, SYMPK, COX5B, CLSTN1, DGKA, PTGR2, RBBP9, TSFM, CRYL1, XPO6, PATE4, VDAC2, QNG1, FSD1L, SPACA5, ACADS, RACK1, FHL5, IGF2R, FAF2, PGAM2, P4HB, PRDX3, HMOX2, PISD, STIP1, CD37, TEKT4, CAPG, TTC38, NET1, HADHA, SIAE, TEKT3, SCN2A, FAM3B, HSD17B10, PSME3, GALE, MDC1, FLOT1, IPO9, RAB8A, RRM1, TRAF3, STX12, BRAT1, HNRNPD, TREH, PSMD4, SNX4, GLOD4, NGLY1, CDK1, KIF27, NPNT, LENG9, EIF3B, CDK5, CCS, RIGI, FAAH, FIG4, BCCIP, STK31, MAP2, TBCD, GSTP1, CEP76, CAPZB, ERAP1, CASP7, C1QL4, JMJD4, SPON2, NAA15, TPP2, PACRG, IQCK, HDHD5, GET3, LSM2, TSG101, GPC4, CYLD, ENO4, USO1, MPC2, ALG1, RTCB, AMN1, ACSS2, DDX43, OTUB2, XPNPEP1, RGPD8, LDHC, FAF1, MUSK, HYAL3, NLRP4, TRA2A, ACTG1, NAGA, TPP1, FBXO7, TSSK1B, GREM1, NAMPT, NIT1, PEBP1, TPMT, AKAP4, ODAD4, DDHD1, ITM2B, AP1G2, GALK1, PGAM1, PASK, G6PD, SIL1, MYO1B, SRP72, NAGK, BANF1, PGM3, MTPN, LIPI, POLR2B, EFHC2, MPC1L, AQP11, NUTF2, GMPPB, MPC1, NF1, HACL2, PATE3, SYNJ1, MUC5B, PRL, ACTC1, SURF4, TXNRD2, HADHB, LMO7, ZZEF1, SFRP1, PTEN, ECH1, COPG2, PHF7, TMCO2, ITPA, GAA, ISLR2, DCP1A, MIF, DOCK7, CLGN, TEKT5, PATE1, CADM1, UAP1, DNAI7, WDR11, PDIA5, CUL3, TMED3, IPO5, MPI, RFX4, SLC25A37, DLD, PARK7, XPO7, NSF, OAF, ADRM1, ECI1, HM13, FNTA, ERMP1, CLIC4, LPP, TXNRD1, PLA1A, GPD1L, MT-CO1, ANXA1, DECR1, TGM2, CSN3, NQO2, SIK3, NBN, PRELP, DOCK9, HUWE1, FLII, LDHAL6B, HK1, CD177, CELF1, AP2B1, UBE3C, HBZ, MGA, MRGBP, DEFA1, ARF6, GRM4, AP2A2, LGMN, MYH9, EFHC1, LYZL1, KLC1, RSPH1, PSMD7, DDX60, GDE1, NELL1, RRAGB, GLRX3, STAT6, CD81, TPTE, PRSS8, TEX52, UQCRH, ANXA4, GNAI1, TJP2, NBEA, REG3G, PYGB, IDE, SOS2, BID, KIF3B, PEPC, PDIA6, APOBEC3H, PSMD5, NCKAP1, GCN1, GSK3A, SMPD1, GGPS1, RCN2, WDR87, LDHA, RAB2B, RAB28, PLCZ1, TIMM29, DHX9, OLA1, MLEC, HNRNPU, ACLY, AP1B1, FUT6, UPF1, PPIA, BAG2, NDC1, HMGB1, RABL6, DNM1L, ACOX1, PRDX4, IDH3A, RAP1GDS1, PIP, IQCF5, STAT3, PLCD4, DDB1, SYCP1, SCRN1, PLIN3, RAB4B, UPF2, TBCE, NPTX2, LY6K, VPS36, CCDC88A, RAN, XPOT, SPEF2, PPT1, UBR4, KPNB1, HOOK1, KIF1B, TSSK4, EIF3M, TOMM40, SND1, TOM1, TSN, COX6C, NFS1, POC1B, EDC4, TRAF6, DNHD1, DHX30, MAP1S, ARL9, RGS22, DRG1, NRBP1, CCT6A, ADAM7, PPM1J, EIF3I, RNF14, PSMD1, GNMT, DCPS, GLRX5, HVCN1, HDDC2, PNPT1, PRDX6, PGK1, MCCC2, CHDH, COPB1, SERPINA1, EDDM3A, GSTM2, TBCB, HYDIN, ACTN1, HYAL2, RTCA, RAC3, LCMT1, DCTN1, FN1, SCRN2, RHOG, IDH3G, BAG6, PCSK6, MYO1D, ACADM, BBS10, NIT2, VAT1, LMAN2, TBL2, LAMA5, ACOT9, UBB, CUTC, SAXO1, ODAD2, HINT1, WDR64, MMAA, HMGB2, MCCC1, NUP85, GMPPA, HNRNPR, INTS11, CBX1, TNPO2, IPO7, DCPH1, CDC42, CHAC2, AZGP1, PREP, DRC7, KSR1, CPNE1, SAR1A, PRDX2, SUPT20H, CIAO1, AGPS, ERP44, PHB1, NWD1, DRC2, THBS4, ANXA6, EXOC3, AGRP, DIP2B, KLK3, QSOX1, IQCN, VPS25, TTC29, UBA6, FIS1, DNAI3, PGK2, TFCP2, KCNU1, UQCRC1, CASP3, BRCC3, CPT1B, FBXL8, IQCF2, BMP1, PATE2, PLPP1, PPIL6, OSBP, UBXN6, ALG2, SETD9, DDAH2, DCTN4, CNPY3, NPR3, TMED9, SLC25A10, DNMT1, MSLN, RAB18, MTCH2, SCO2, SPAG8, LDAH, VPS41, TFAM, DDX1, RAB7A, BRAF, AKT1, STAT1, ACAD9, BPNT2, NDRG1, RNASE3, ELOC, PCBP1, RAB3D, ABHD2, MLH1, ENPP3, PPP5C, TRAP1, SPAG6, FSCN3, GPX4, CALR3, ERVMER34-1
Column: mmc8.xlsx-sheet1-Unnamed_2

Paper: PMC12702358
